Source: Rummagene, which extracts columns of genes from supplementary tables. Genes are given as human symbols even where the study used another organism, and not in the table's order.

Genes (14): ABCG1, AGT, CACNB1, CYRIB, DHCR7, ENSA, FUT2, HYDIN, MAF, MARK3, MR1, PPIL2, SH2B3, SLC45A2
Column: nihpp-2022.08.24.505188v1.nxml--Epoch
Caption: (Fig. 3, Extended Data Fig. 4, Extended Data Fig. 5, Extended Data Fig. 6, **Table 1**)  Summary of genes with evidence of selection during the three epochs in Europe.The HLA region, which appears to be under selection in all epochs, is not shownNeolithic periodPTPRVENSAMAFFTO/IRX3FUT2IL-1R familyFAM49BCACNB1PPIL2Bronze AgeOCA2/HERC2MR1MRGPRXMARK3KIR familyAGTABCG1HYDINHistorical PeriodDHCR7SH2B3FADS1/2SLC45A2TLR family

Paper: PMC9435429
